Gene lists read by software from the paper's tables and supplementary files (Rummagene). Names were converted to human gene symbols, whatever the organism studied; row order is not kept.

Genes (7): IFNA1 IL10 IL17A IL1B IL4 IL6 TNF
Column: v1.xml-Table_I-Family

Paper: PMC4378830
